Gene lists read by software from the paper's tables and supplementary files (Rummagene). Names were converted to human gene symbols, whatever the organism studied; row order is not kept.

Genes (2337): A2M, AAMDC, AAMP, AAR2, AARS1, AARSD1, AASDHPPT, ABAT, ABCE1, ABCF1, ABHD10, ABHD14A, ABHD14B, ABR, ABRACL, ACAA1, ACAA2, ACAT1, ACAT2, ACBD3, ACIN1, ACLY, ACO1, ACO2, ACOT13, ACOT2, ACOT7, ACP1, ACR, ACTA2, ACTG1, ACTL6A, ACTN1, ACTN2, ACTN3, ACTN4, ACTR10, ACTR1A, ACTR1B, ACTR2, ACTR3, ACY1, ACYP1, ADA, ADAM10, ADAM15, ADAM17, ADAM22, ADAM9, ADAMTS1, ADAMTS2, ADAMTS5, ADGRG6, ADGRL2, ADGRL3, ADH5, ADI1, ADISSP, ADK, ADO, ADPRS, ADSL, ADSS2, AFDN, AGA, AGL, AGRN, AHCY, AHSA1, AIDA, AIF1L, AIFM1, AIMP1, AIP, AK1, AK2, AK3, AK6, AKAP12, AKR1A1, AKR1B1, AKR7A2, ALAD, ALCAM, ALDH18A1, ALDH1A2, ALDH2, ALDH5A1, ALDH7A1, ALDH9A1, ALDOA, ALDOC, ALYREF, AMZ2, ANKFY1, ANP32A, ANP32E, ANTXR1, ANXA1, ANXA2, ANXA5, ANXA7, AOC3, AP1B1, AP1G1, AP1M1, AP1M2, AP1S1, AP1S2, AP2A1, AP2A2, AP2B1, AP2M1, AP2S1, APEH, APEX1, API5, APIP, APLP1, APLP2, APOA4, APOB, APOC3, APOD, APOE, APOM, APP, APRT, ARCN1, ARF1, ARF3, ARF4, ARF5, ARF6, ARHGAP1, ARHGAP17, ARHGDIA, ARIH1, ARIH2, ARL2, ARL2BP, ARL3, ARMC6, ARMCX3, ARPC1A, ARPC1B, ARPC2, ARPC3, ARPC4, ARPC5, ARPC5L, ARPIN, ARPP19, ARRDC1, ARSA, ARSB, AS3MT, ASAH1, ASF1B, ASH1L, ASH2L, ASNS, ASRGL1, ASS1, ATF6, ATG4B, ATIC, ATP1A1, ATP5F1A, ATP5F1B, ATP5F1D, ATP5IF1, ATP5PF, ATP6AP1, ATP6AP2, ATP6V1A, ATP6V1B2, ATP6V1C1, ATP6V1C2, ATP6V1D, ATP6V1E1, ATP6V1F, ATP6V1G1, ATP6V1H, ATPAF1, ATRN, ATXN10, B3GALT6, B3GAT3, B3GNT2, B3GNT5, B4GALT1, B4GALT3, B4GALT4, B4GALT7, B4GAT1, BABAM2, BAG2, BAG5, BAG6, BANF1, BASP1, BAX, BCAM, BCAS2, BCAT1, BCCIP, BCLAF1, BDH2, BID, BIRC6, BKGD, BLMH, BLOC1S2, BLVRA, BLVRB, BMP1, BMP2, BMP3, BMP6, BMP7, BMP8B, BOLA2, BORCS5, BPNT1, BPNT2, BROX, BSG, BTAF1, BTD, BTF3, BTN2A1, BUB3, BUD31, BYSL, BZW1, BZW2, C11orf68, C12orf57, C15orf40, C19orf12, C1GALT1C1, C1QBP, C1QL1, C1QL4, C1R, C1orf50, C1orf56, C2, C2orf76, C3, C4A, C5, C5orf22, C6orf120, C9, CA11, CA2, CAB39, CACHD1, CACYBP, CAD, CADM1, CADM4, CALD1, CALM2, CALR, CALU, CAMK1, CAND1, CANT1, CANX, CAP1, CAP2, CAPG, CAPN2, CAPNS1, CAPRIN1, CAPZA1, CAPZA2, CAPZB, CARNMT1, CARS1, CASP3, CASP7, CAST, CBFB, CBR1, CBR3, CBX1, CBX3, CBX5, CCAR2, CCDC12, CCDC124, CCDC126, CCDC134, CCDC22, CCDC25, CCDC43, CCDC50, CCN1, CCS, CCT2, CCT3, CCT4, CCT5, CCT6A, CCT6B, CCT7, CCT8, CCZ1, CD109, CD276, CD2AP, CD2BP2, CD44, CD58, CD63, CD81, CD9, CD93, CD99, CDC123, CDC34, CDC37, CDC42, CDC5L, CDH11, CDH2, CDH20, CDH3, CDH4, CDH7, CDHR1, CDK1, CDK2, CDK3, CDK5RAP3, CDK6, CDK7, CDKN2A, CDON, CDV3, CELSR1, CELSR2, CEP43, CETN2, CETN3, CFAP20, CFAP298, CFAP36, CFI, CFL1, CFL2, CGREF1, CHAC2, CHCHD2, CHID1, CHLSN, CHMP1A, CHMP1B, CHMP2A, CHMP3, CHMP4A, CHMP4B, CHMP5, CHN1, CHPF, CHRAC1, CHST10, CHST11, CHST12, CHST14, CHSY1, CIAO2B, CIAPIN1, CILP2, CIRBP, CKAP5, CKB, CKMT1A, CLASP1, CLEC3B, CLIC1, CLIC4, CLN5, CLNS1A, CLPP, CLSTN1, CLSTN2, CLSTN3, CLTA, CLTC, CLU, CLUH, CMAS, CMBL, CMPK1, CNDP2, CNN3, CNOT1, CNOT3, CNOT7, CNOT8, CNOT9, CNPY2, CNPY3, COA6, COASY, COCH, COL12A1, COL14A1, COL18A1, COL2A1, COL4A2, COL5A1, COL6A1, COL6A2, COLGALT1, COMMD1, COMMD3, COMMD7, COMMD9, COPA, COPB1, COPB2, COPE, COPG1, COPG2, COPS2, COPS3, COPS4, COPS5, COPS6, COPS7A, COPS8, COPZ1, CORO1A, CORO1B, CORO1C, CORO7, COTL1, COX5A, COX5B, COX6B1, CP, CPA4, CPD, CPE, CPNE1, CPNE3, CPNE8, CPOX, CPPED1, CPSF1, CPSF6, CPSF7, CPVL, CRK, CRKL, CRLF1, CRLF3, CROT, CRTAC1, CRTAP, CRYZ, CS, CSDE1, CSE1L, CSF1, CSK, CSNK1A1, CSNK1A1L, CSNK2A1, CSRP1, CSRP2, CST3, CSTB, CSTF1, CSTF2, CSTF3, CTBP1, CTNNA1, CTNNBL1, CTPS1, CTPS2, CTSA, CTSB, CTSL, CTSV, CTTN, CUL1, CUL2, CUL3, CUL4A, CUL4B, CUL5, CUL7, CUTA, CUTC, CXCL16, CYCS, CYFIP1, CYRIA, CYRIB, CZIB, DAG1, DARS1, DBN1, DBNL, DCAF7, DCK, DCPH1, DCPS, DCTN1, DCTN2, DCTN3, DCTN4, DCTN6, DCTPP1, DCUN1D1, DCXR, DDAH1, DDAH2, DDB1, DDB2, DDI2, DDRGK1, DDX1, DDX17, DDX19A, DDX21, DDX23, DDX39A, DDX39B, DDX3X, DDX3Y, DDX46, DDX6, DEK, DENR, DERA, DES, DFFA, DHFR, DHPS, DHRS11, DHX15, DHX16, DHX36, DHX9, DIABLO, DIAPH1, DIP2B, DIS3, DKC1, DLD, DLST, DNAAF5, DNAH10, DNAJA1, DNAJA2, DNAJB1, DNAJB11, DNAJB6, DNAJC10, DNAJC2, DNAJC8, DNAJC9, DNASE1L2, DNASE2, DNM1L, DNM2, DNMT1, DNPEP, DNPH1, DOHH, DPF2, DPH1, DPH2, DPH5, DPP3, DPP9, DPY30, DPYSL2, DPYSL3, DR1, DRAP1, DRAXIN, DRG1, DRG2, DSC2, DSG2, DSTN, DTD1, DTYMK, DUSP3, DUT, DYNC1H1, DYNC1I2, DYNC1LI1, DYNC1LI2, DYNLRB1, DYNLRB2, ECH1, ECHS1, ECI1, ECM1, ECPAS, EDARADD, EDF1, EDIL3, EEA1, EEF1A1, EEF1A2, EEF1B2, EEF1D, EEF1E1, EEF1G, EEF2, EFCAB14, EFEMP1, EFHD1, EFHD2, EFL1, EFNA1, EFNA5, EFNB1, EFNB2, EFNB3, EFTUD2, EIF1, EIF1AX, EIF2A, EIF2AK2, EIF2B1, EIF2B3, EIF2B4, EIF2B5, EIF2S1, EIF2S2, EIF2S3B, EIF3A, EIF3B, EIF3C, EIF3D, EIF3E, EIF3F, EIF3G, EIF3H, EIF3I, EIF3J, EIF3K, EIF3L, EIF3M, EIF4A1, EIF4A2, EIF4A3, EIF4B, EIF4EBP1, EIF4G1, EIF4G2, EIF4G3, EIF4H, EIF5, EIF5A, EIF5A2, EIF5B, EIF6, ELAC2, ELAVL1, ELOB, ELOC, ELP1, ELP3, EMG1, EMILIN2, EML4, ENO1, ENO2, ENO3, ENOPH1, ENOSF1, ENPP2, ENPP4, ENSA, EPB41, EPB41L2, EPB41L3, EPCAM, EPDR1, EPHA10, EPHA2, EPHA3, EPHA4, EPHA5, EPHA7, EPHB2, EPPK1, EPRS1, EPS15L1, ERAP1, ERH, ERO1A, ERP29, ERP44, ESD, ESYT1, ETF1, ETFA, ETFB, EXOSC2, EXOSC4, EXOSC5, EXOSC6, EXOSC7, EXOSC8, EXOSC9, EXT1, EXT2, EXTL2, EZR, F10, F5, FABP5, FAF1, FAH, FAHD1, FAHD2A, FAM107B, FAM171A2, FAM20B, FAM20C, FAM3A, FAM3C, FAM50A, FARSA, FARSB, FAS, FASN, FAT1, FAT3, FAT4, FAU, FBLN1, FBLN5, FBN1, FBN2, FBXO22, FDPS, FDX1, FEN1, FERMT1, FERMT2, FGFBP3, FGFR1, FH, FHL1, FIGNL1, FKBP2, FKBP3, FKBP4, FKBP5, FKRP, FLAD1, FLII, FLNA, FLNB, FLRT2, FLRT3, FLT1, FLYWCH2, FMR1, FN1, FNTA, FRAS1, FREM2, FSCN1, FSTL1, FTH1, FTO, FTSJ3, FUBP1, FUCA1, FUCA2, FURIN, FUS, G3BP1, G3BP2, G6PD, GAA, GABARAPL2, GALK1, GALM, GALNS, GALNT1, GALNT10, GALNT16, GALNT2, GALNT7, GAMT, GANAB, GAPDH, GART, GAS6, GATD1, GATD3, GBA1, GBE1, GCFC2, GCLC, GCN1, GCNT1, GCSH, GDF15, GDI1, GDI2, GET3, GET4, GFPT1, GFUS, GGCT, GGH, GID8, GINS1, GINS3, GINS4, GIPC1, GLA, GLB1, GLCE, GLO1, GLOD4, GLRX, GLRX3, GLUD1, GM2A, GMDS, GMFB, GMNN, GMPPB, GMPS, GNAI3, GNAQ, GNB1L, GNB2, GNPDA1, GNPNAT1, GNPTG, GNS, GOLIM4, GOLM1, GOLPH3L, GON7, GOT1, GOT2, GPC1, GPC3, GPC4, GPC6, GPD1L, GPHN, GPI, GPS1, GPX1, GPX3, GRB2, GRHPR, GRIPAP1, GRN, GRPEL1, GRWD1, GSK3A, GSK3B, GSKIP, GSN, GSPT1, GSR, GSS, GSTK1, GSTM2, GSTM3, GSTO1, GSTP1, GSTZ1, GTF2A1, GTF2A2, GTF2I, GUK1, GYG1, H1-1, H1-10, H1-2, H2AC12, H2AC18, H2AX, H2AZ2, H2BC3, H2BC9, H3C15, H4C1, HADH, HAGH, HARS1, HAT1, HAUS1, HBA1, HBB, HBS1L, HCFC1, HDAC2, HDDC2, HDDC3, HDGF, HDGFL2, HDGFL3, HDHD2, HDLBP, HEATR3, HEBP1, HEBP2, HEXA, HEXB, HGFAC, HGH1, HIBADH, HIBCH, HINT2, HK1, HK2, HLA-B, HMBS, HMCN1, HMGA1, HMGB2, HMGB3, HMGCS1, HMGN1, HMGN2, HMGN3, HMGN5, HNRNPA1L2, HNRNPA2B1, HNRNPAB, HNRNPC, HNRNPCL2, HNRNPCL4, HNRNPD, HNRNPDL, HNRNPF, HNRNPH2, HNRNPH3, HNRNPK, HNRNPL, HNRNPM, HNRNPR, HNRNPU, HOMER1, HOOK3, HP, HPRT1, HS1BP3, HS3ST3B1, HS3ST6, HS6ST1, HS6ST2, HSBP1, HSD17B10, HSD17B4, HSP90AA1, HSP90AB1, HSP90B1, HSPA13, HSPA1B, HSPA1L, HSPA2, HSPA4, HSPA4L, HSPA5, HSPA8, HSPA9, HSPB1, HSPBP1, HSPD1, HSPE1, HSPG2, HSPH1, HTRA1, HTRA2, HUWE1, HYI, HYOU1, HYPK, IARS1, IDE, IDH1, IDH2, IDH3A, IDI1, IFT25, IFT27, IGF2BP1, IGF2BP3, IGF2R, IGFBP2, IGFBP5, IGFBP6, IGFBP7, IGFBPL1, IGLL5, IGSF8, IL1RAP, ILF2, ILF3, ILKAP, IMPA1, IMPDH1, IMPDH2, INA, INPP1, IPO4, IPO5, IPO7, IPO9, IQGAP1, IRF3, IRGQ, ISOC1, IST1, ISYNA1, ITGB1, ITIH1, ITIH2, ITIH3, ITLN1, ITM2B, ITPA, IVD, JAM3, JMJD8, JPT1, JPT2, KARS1, KCTD12, KCTD5, KHDRBS1, KHSRP, KIAA0319L, KIF5A, KIF5B, KIFBP, KLC1, KNG1, KNTC1, KPNA2, KPNA3, KPNA4, KPNA6, KPNB1, KTN1, KYAT1, KYAT3, L3HYPDH, LACTB2, LAMA1, LAMA2, LAMA3, LAMA4, LAMA5, LAMB1, LAMB2, LAMC1, LAMP1, LAMP2, LAMTOR3, LANCL1, LANCL2, LAP3, LARP7, LARS1, LASP1, LCMT1, LCP1, LDHA, LDHB, LFNG, LGALS1, LGALS3BP, LGALSL, LGMN, LIMS1, LIN28B, LIN7B, LIN7C, LMAN1, LMAN2, LMCD1, LMNA, LMNB1, LMNB2, LOXL2, LPCAT2, LRBA, LRG1, LRP1, LRP11, LRP2, LRP5, LRRC40, LRRC47, LRRC59, LRRFIP1, LSM1, LSM12, LSM2, LSM3, LSM8, LSR, LTA4H, LTBP1, LTBP3, LTBP4, LTF, LTV1, LUC7L, LUC7L2, LUC7L3, LUM, LYPLA1, LYPLA2, LYPLAL1, LYZ, LZIC, LZTFL1, MACROH2A1, MACROH2A2, MAD2L1, MAGED2, MAGOH, MAN1A1, MAN1A2, MAN1B1, MAN2A1, MAN2A2, MAN2B1, MANBA, MANEA, MANEAL, MANF, MANSC1, MAP1A, MAP1B, MAP2K1, MAP4, MAP7D1, MAPDA, MAPK1, MAPK10, MAPK14, MAPK8IP3, MAPRE1, MAPRE3, MARCKS, MARCKSL1, MAT2A, MAT2B, MATN2, MATN3, MATR3, MAVS, MAX, MBTPS1, MCFD2, MCM2, MCM3, MCM4, MCM5, MCM6, MCM7, MCMBP, MCRIP1, MCTS1, MDC1, MDH1, MDH2, ME1, ME2, MED18, MED20, MEGF8, MESD, MET, METAP2, METRN, METRNL, METTL1, METTL5, MFAP1, MFGE8, MGAT1, MGAT5, MICA, MICB, MIEN1, MIF, MIF4GD, MINDY3, MINPP1, MIS18A, MITD1, MIX23, MKI67, MLEC, MMP10, MMP2, MMP3, MMS19, MOB1B, MOB4, MOCS2, MON2, MOV10, MOXD1, MPG, MPI, MPP1, MPRIP, MPST, MRFAP1, MRGBP, MRI1, MRPL12, MRRF, MRTO4, MSH2, MSH6, MSN, MSRA, MTAP, MTDH, MTHFD1, MTHFD2, MTHFS, MTPN, MTREX, MVB12A, MVB12B, MVD, MYBBP1A, MYCBP, MYDGF, MYG1, MYH10, MYH9, MYL12A, MYL6, MYL6B, NAA10, NAA15, NAA20, NAA25, NAA40, NAA50, NACA, NAE1, NAGA, NAGK, NAGLU, NAMPT, NANP, NANS, NAP1L1, NAP1L4, NAPA, NAPRT, NARS1, NASP, NAXE, NCAM1, NCAPD2, NCAPG, NCBP1, NCKAP1, NCOA4, NCR3LG1, NCS1, NCSTN, NDUFA5, NDUFS3, NDUFS6, NDUFV2, NECAP2, NECTIN2, NELFB, NELL2, NENF, NEO1, NES, NEU1, NFATC2IP, NFU1, NFYB, NFYC, NHERF1, NHLRC2, NHP2, NICOL1, NID1, NID2, NIF3L1, NIPSNAP2, NIPSNAP3A, NIT1, NIT2, NLE1, NLGN2, NLN, NME1, NME2, NMT1, NOMO3, NONO, NOP16, NOP2, NOTCH2, NPDC1, NPEPPS, NPFFR1, NPLOC4, NPM1, NPNT, NPTX1, NPTX2, NPTXR, NQO2, NR2C2AP, NRAS, NRCAM, NRDC, NRN1, NRP1, NRP2, NSF, NSFL1C, NSMCE1, NSUN2, NT5C, NT5C3B, NT5DC1, NTMT1, NTN1, NUCB1, NUCB2, NUCKS1, NUCLEOLIN, NUDC, NUDCD2, NUDCD3, NUDT1, NUDT16, NUDT16L1, NUDT19, NUDT21, NUDT3, NUDT4, NUDT5, NUDT9, NUMA1, NUP43, NUP93, NUTF2, NXF1, NXN, OAF, OAT, OCLN, OGA, OGFR, OIP5, OLA1, OLFM1, OLFM2, OS9, OSBPL1A, OSTF1, OTUB1, OTUD6B, OTULIN, OVCA2, OXCT1, P3H1, P4HB, PA2G4, PAAF1, PABPC1, PABPC1L2A, PABPC4, PABPN1, PAF1, PAFAH1B1, PAFAH1B2, PAFAH1B3, PAICS, PAIP1, PAIP2, PAK1, PAK2, PAM, PAPLN, PAPOLA, PAPSS1, PARK7, PARP1, PARVA, PAWR, PAXX, PBDC1, PCBD1, PCBP1, PCBP2, PCDH17, PCDH9, PCDHB2, PCDHB8, PCDHGC3, PCMT1, PCNA, PCNP, PCOLCE, PCOLCE2, PCSK1N, PCSK2, PCSK5, PCSK6, PCYT1A, PCYT2, PDAP1, PDCD10, PDCD4, PDCD5, PDCD6IP, PDCL3, PDE6D, PDGFA, PDGFC, PDGFD, PDGFRL, PDIA3, PDIA4, PDIA6, PDLIM1, PDLIM5, PDRG1, PDS5A, PDXK, PDXP, PDZD11, PEA15, PEBP1, PEF1, PELO, PEPD, PFAS, PFDN1, PFDN2, PFDN4, PFDN5, PFDN6, PFKL, PFKP, PFN1, PFN2, PGAM1, PGD, PGGT1B, PGK1, PGLS, PGM1, PGM2, PGM3, PGP, PGRMC1, PHAX, PHGDH, PHKB, PHPT1, PIK3IP1, PIN1, PIN4, PIP, PIP4K2C, PIR, PITHD1, PITPNA, PITPNB, PKM, PLA2G15, PLAA, PLAT, PLBD2, PLCG1, PLD3, PLIN3, PLOD1, PLOD2, PLOD3, PLPBP, PLS1, PLS3, PLSCR1, PLXNB2, PMPCB, PNN, PNP, POFUT1, POGLUT3, POLDIP2, POLE3, POLR1C, POLR2C, POLR2D, POLR2E, POLR2G, POLR2H, POLR2I, POLR2M, POP7, PPA1, PPAT, PPCDC, PPIA, PPIB, PPIC, PPID, PPIE, PPIF, PPIH, PPIL1, PPIL3, PPIL4, PPM1A, PPM1B, PPM1F, PPM1G, PPM1L, PPME1, PPP1CA, PPP1CB, PPP1CC, PPP1R11, PPP1R2, PPP1R7, PPP2CA, PPP2R1A, PPP2R1B, PPP2R2A, PPP2R5D, PPP3CA, PPP3CB, PPP3CC, PPP3R1, PPP4C, PPP4R1, PPP4R3A, PPP5C, PPP6C, PPT1, PRCP, PRDX1, PRDX2, PRDX3, PRDX4, PRDX5, PRDX6, PREP, PRG4, PRIM1, PRIM2, PRKACA, PRKACB, PRKAG1, PRKAR1A, PRKAR2A, PRKAR2B, PRKCI, PRKCSH, PRKDC, PRMT1, PRMT5, PRMT6, PROS1, PRPF19, PRPF8, PRPH, PRPS1L1, PRPS2, PRPSAP2, PRRC2A, PRSS2, PRSS23, PRSS3, PSAP, PSAT1, PSIP1, PSMA1, PSMA2, PSMA3, PSMA4, PSMA5, PSMA6, PSMA7, PSMA8, PSMB1, PSMB2, PSMB3, PSMB4, PSMB5, PSMB6, PSMB7, PSMC1, PSMC2, PSMC3, PSMC4, PSMC5, PSMC6, PSMD1, PSMD10, PSMD11, PSMD12, PSMD13, PSMD14, PSMD2, PSMD3, PSMD4, PSMD6, PSMD7, PSMD8, PSMD9, PSME1, PSME2, PSME3, PSME3IP1, PSMF1, PSMG1, PSMG3, PSMG4, PSPH, PTBP1, PTGFRN, PTGR1, PTK7, PTMA, PTMS, PTPA, PTPN11, PTPRF, PTPRG, PTPRK, PTPRS, PTPRU, PTRHD1, PUF60, PURA, PURB, PUS1, PUS7, PVR, PWP2, PXDN, PYGB, PYGL, PYM1, QDPR, QNG1, QPCT, QPCTL, QSOX1, QSOX2, QTRT1, RAB10, RAB11B, RAB14, RAB18, RAB1A, RAB23, RAB2A, RAB2B, RAB35, RAB4B, RAB5B, RAB5C, RAB6A, RAB7A, RAB8A, RABEP1, RABEPK, RABGGTA, RABIF, RAC1, RACK1, RAD1, RAD23A, RAD23B, RAD50, RAE1, RALA, RALB, RALY, RAN, RANBP1, RANBP3, RANGAP1, RANGRF, RAP1A, RAP2B, RAP2C, RARS1, RBBP4, RBBP7, RBBP9, RBM17, RBM8A, RBMX, RBP4, RCC1, RCC2, RCCD1, RCN1, RCN2, RDX, RECQL, REEP6, REXO2, RGS10, RIDA, RIMOC1, RING1, RMDN1, RMDN3, RNASET2, RNF14, RNF181, RNF214, RNH1, RNPEP, RO60, ROBO1, RP2, RPA1, RPA2, RPA3, RPAP3, RPIA, RPL10, RPL10A, RPL11, RPL12, RPL13, RPL13A, RPL14, RPL15, RPL17, RPL18, RPL19, RPL21, RPL22, RPL23, RPL23A, RPL24, RPL26L1, RPL27, RPL27A, RPL28, RPL29, RPL3, RPL30, RPL31, RPL32, RPL34, RPL35, RPL35A, RPL36, RPL36A, RPL38, RPL4, RPL5, RPL6, RPL7, RPL7A, RPL8, RPL9, RPLP0, RPLP1, RPLP2, RPN1, RPN2, RPP25L, RPP30, RPRD1A, RPRD1B, RPS10, RPS11, RPS12, RPS13, RPS14, RPS15, RPS15A, RPS16, RPS17, RPS18, RPS19, RPS2, RPS20, RPS21, RPS23, RPS24, RPS25, RPS26, RPS27, RPS28, RPS29, RPS3, RPS3A, RPS4X, RPS4Y1, RPS5, RPS6, RPS7, RPS8, RPS9, RPSA, RRAGC, RRAS2, RRM1, RRM2, RRM2B, RSF1, RSL1D1, RSL24D1, RSU1, RTCA, RTCB, RTF2, RTN4R, RTRAF, RUVBL1, RUVBL2, RWDD1, RYBP, S100A10, S100A11, SAAL1, SAE1, SAFB, SAFB2, SAP18, SARNP, SBDS, SCAF4, SCFD1, SCG3, SCLY, SCOC, SCP2, SCPEP1, SCRN1, SCRN3, SDC1, SDC2, SDC4, SDCBP, SDF2L1, SDF4, SDHA, SDK1, SDSL, SEC13, SEC22B, SEC23B, SEC23IP, SEC31A, SEH1L, SELENBP1, SELENOF, SELENOP, SEMA3A, SEMA3C, SEMA3D, SEMA3E, SEMA6A, SENP8, SEPHS1, SERBP1, SERPINA7, SERPINB1, SERPINB6, SERPINB8, SERPINB9, SERPINC1, SERPINE2, SERPINF1, SERPING1, SERPINH1, SERPINI1, SESN2, SESTD1, SET, SETD3, SETD7, SEZ6L2, SF1, SF3A1, SF3A2, SF3A3, SF3B1, SF3B2, SF3B3, SF3B4, SF3B6, SFN, SFPQ, SGCE, SGSH, SGTA, SGTB, SH3BGRL, SH3BGRL2, SH3BGRL3, SHMT1, SHMT2, SHPK, SIAE, SIL1, SKIC2, SKIC3, SKIC8, SKP1, SLC12A2, SLC16A1, SLC1A5, SLC38A10, SLC39A10, SLC3A2, SLIT2, SMAP1, SMARCC2, SMARCE1, SMC1A, SMC2, SMC3, SMC4, SMCHD1, SMNDC1, SMOC1, SMPDL3B, SMS, SMU1, SMYD5, SNAP91, SNAPIN, SND1, SNF8, SNRNP200, SNRNP70, SNRPA, SNRPA1, SNRPB, SNRPB2, SNRPD1, SNRPD2, SNRPD3, SNRPE, SNRPF, SNU13, SNW1, SNX1, SNX12, SNX2, SNX3, SNX5, SNX6, SNX9, SOD1, SOD2, SORD, SORT1, SPAG7, SPAG9, SPARC, SPART, SPATA17, SPC24, SPC25, SPEN, SPIN1, SPOCK1, SPR, SPRYD4, SPTAN1, SPTB, SPTBN1, SPTBN2, SRA1, SRI, SRM, SRP14, SRP19, SRP68, SRP9, SRPX, SRRM1, SRRM2, SRSF1, SRSF10, SRSF11, SRSF12, SRSF2, SRSF3, SRSF5, SRSF6, SRSF7, SRSF8, SRSF9, SSB, SSBP1, SSRP1, ST13, ST3GAL4, STAG2, STAMBP, STAT1, STAT3, STAU1, STC1, STC2, STEEP1, STIP1, STK24, STK25, STK3, STMN1, STMN2, STMN4, STRAP, STUB1, STX12, STX7, STXBP2, SUB1, SUGT1, SULT1A2, SULT1A4, SUMF2, SUMO1, SUMO2, SUMO3, SUPT16H, SUPT5H, SUPT6H, SVEP1, SWAP70, SYMPK, SYNCRIP, SYNGR2, SYPL1, TAB1, TAGLN2, TAGLN3, TALDO1, TARS1, TARS3, TATDN1, TATDN3, TAX1BP3, TBC1D13, TBCA, TBCB, TBCD, TBCE, TBPL1, TBR1, TCEA1, TCN2, TCOF1, TCP1, TDP2, TERF2IP, TES, TF, TFG, TFPI, TFRC, TGFB1, TGFB2, TGFBR3, THAP9, THBS1, THBS2, THOC3, THOP1, THRAP3, THUMPD1, TIAL1, TIGAR, TIMCC, TIMM13, TIMM8A, TIMM8B, TIMP1, TIMP2, TIMP3, TIPRL, TJP1, TJP2, TKFC, TKT, TLN1, TLN2, TMA7, TMED4, TMEM132A, TMOD3, TMPO, TNC, TNFRSF21, TNPO1, TNPO3, TOM1, TOMM22, TOP2B, TOR1AIP1, TOR1B, TP53I3, TPD52, TPD52L2, TPI1, TPM1, TPM2, TPM3, TPM4, TPMT, TPP1, TPP2, TPR, TPST1, TPT1, TRA2A, TRA2B, TRAP1, TRAPPC3, TRAPPC4, TRIM25, TRIM26, TRIM28, TRIM5, TRIP13, TRMT11, TRMT112, TRMT2A, TRMT61A, TSG101, TSLIG1, TSLIG3B, TSN, TSNAX, TSPAN14, TSPAN3, TSPAN6, TTC13, TTC38, TTC4, TTLL12, TTR, TTYH3, TUBA1B, TUBA1C, TUBA3C, TUBA4A, TUBAL3, TUBB, TUBB2A, TUBB2B, TUBB3, TUBB4A, TUBB4B, TUBB6, TUBG1, TUFM, TWF1, TWF2, TWSG1, TXLNA, TXLNG, TXN, TXN2, TXNDC12, TXNDC16, TXNDC17, TXNDC5, TXNDC9, TXNL1, TXNRD1, TYMS, U2AF2, U2SURP, UBA1, UBA2, UBA3, UBA52, UBAC2, UBE2D3, UBE2G1, UBE2G2, UBE2H, UBE2I, UBE2K, UBE2L3, UBE2M, UBE2N, UBE2NL, UBE2O, UBE2R2, UBE2S, UBE2T, UBE2V1, UBE2V2, UBE4B, UBFD1, UBL4A, UBLCP1, UBQLN1, UBQLN2, UBQLN4, UBR4, UBXN1, UBXN7, UCHL1, UCHL3, UCHL5, UCK1, UCK2, UEVLD, UFD1, UFM1, UGGT1, UGP2, ULBP2, ULBP3, UMPS, UNC119B, UNC45A, UROD, USO1, USP10, USP14, USP39, USP5, USP7, USP9X, UTRN, UXS1, VAMP2, VAMP3, VAMP7, VAPA, VAPB, VARS1, VASN, VASP, VAT1, VBP1, VCAN, VCL, VCP, VIM, VIPR2, VPS26A, VPS26B, VPS28, VPS29, VPS33A, VPS35, VPS36, VPS37B, VPS4B, VPS51, VTA1, VTN, VWA1, WARS1, WASF2, WDFY1, WDR1, WDR12, WDR18, WDR26, WDR41, WDR44, WDR45B, WDR5, WDR77, WDR82, WTAP, XPNPEP1, XPO1, XPO5, XPO7, XPOT, XPR1, XRCC4, XRCC5, XRCC6, XXYLT1, XYLT2, YARS1, YBX1, YBX3, YKT6, YWHAB, YWHAE, YWHAG, YWHAH, YWHAQ, YWHAZ, ZEB1, ZFAND6, ZNF207, ZNF428, ZNF512, ZNF638, ZNF706, ZNF805, ZPR1, ZW10, ZWILCH, ZYX
Column: 41467_2022_33025_MOESM6_ESM.xlsx-Sheet1-Gene_Symbol_1
Caption: using Prism (GraphPad). Statistical analysis was performed with the two-tailed unpaired t-test (Figs. 2j–k; **3**)  Supplementary Data 3

Paper: PMC9468337 (part 2 of 5)
